Paper: PMC11437641
Gene lists read by software from the paper's tables and supplementary files (Rummagene). Names were converted to human gene symbols, whatever the organism studied; row order is not kept.

Column: 12890_2024_3292_MOESM1_ESM.xlsx-Mutations-Gene
Genes (31): AXIN1, SRC, CYP2D6, LTK, FANCG, STIM1, RBM10, CYP19A1, CYP2C19, KMT2D, XPA, FOXO1, MTRR, C8orf34, CYP2C8, MLH1, GNA13, UGT1A1, EGFR, CREBBP, SLIT1, ESR2, KDR, XPC, VEGFA, FLT1, CYP3A4, ERCC4, CCND1, XRCC1, ABCB1

Column: 12890_2024_3292_MOESM1_ESM.xlsx-DDR-Gene
Genes (5): PARP1, RAD51B, RECQL4, MLH1, NBN
